Paper: PMC12106347
Gene lists read by software from the paper's tables and supplementary files (Rummagene). Names were converted to human gene symbols, whatever the organism studied; row order is not kept.

Column: fmicb-16-1486189.nxml-TABLE_2-Protein
Genes (26): CEP131, BBS7, DYNC2H1, CEP135, IFT140, WDR35, CEP290, CKAP5, RANBP1, ODAD3, IFT88, CFAP36, SPEF1, BBOF1, CFAP52, LRRC49, TTLL11, IFT122, CEP104, KIF2A, BBS9, VPS35, BBS4, CC2D2A, SSNA1, BBS2

Column: Table_1.docx-0-E_amieti
Genes (227): CFAP263, IFT74, AK4, CEP120, PSMD8, RCC1, IFT80, CFAP45, LRRC51, BBS2, DNM1L, TTC27, CSNK2B, ARL2BP, RAB14, DYNC2LI1, CEP131, RAB1A, DYNC2H1, YWHAH, ULK1, AHI1, IFT46, DYNLRB2, DRC2, RABL2A, EVI5, ATP8A2, KIF19, SLC9A7, TMEM67, OSCP1, KIF15, IFT88, CFAP36, RAB2B, MAPK1, IFT172, DNAJB13, DYNC1I2, CNBD2, DRC7, NEK3, ACAP2, CFAP52, DYNLL1, LRGUK, CFAP119, CEP41, PDE2A, KIF17, ATAD3A, PPP2R1B, CFAP65, DNAAF1, RAB22A, KIFC1, VCP, RAB25, CFAP251, BBS9, IFT52, CEP162, TTLL1, CFL1, EML5, NBEA, KIF4A, CCDC93, CFAP74, PKHD1L1, NEK4, SYNJ1, ARL6, DNAAF6, CCDC39, TMEM231, BRD4, CFAP70, SPAG17, MYG1, MYH1, MYH10, TTLL8, KIF13A, IFT56, PLK1, CCDC174, RAB11B, ARFGEF1, OXCT1, MAPK11, NPHP4, CFAP46, DNAH1, IFT38, RSPH9, ARF1, TMEM216, TXN, MNS1, RSPH1, BBS1, DNAH7, CSTPP1, ATG3, GABARAP, RSPH3, LRRC23, DRC4, KIFAP3, CCDC63, DRC1, B9D1, PFKL, IFT122, DNAJC7, KIF3C, PPP2R3C, FAM161B, PTPN12, CFAP221, ADH5, CYB5D1, CDKL5, CFAP299, DNM2, KIF24, RAB28, CCDC13, KIF6, ADCY3, PKD2L1, COPS8, DYNC1H1, PABPN1, PLK3, CFAP61, CEP104, TTC4, SPATA17, GTPBP4, NEK1, ODAD3, GNB2, PI4K2A, ATR, SPAG16, CEP76, CEP19, KIF3B, TRPM4, DAW1, BBOF1, ATG5, CFAP300, RAB10, ARL2, AKT2, ARL3, PIK3R4, ARIH1, MYH13, CFAP206, IFT22, UNC119, IPO5, ULK3, CREB3L1, CEP135, POC1A, MARK3, PPP1R7, IFT27, CCDC22, EIPR1, DRC3, TTC8, RPS6KA2, ARRDC3, TTC5, STK3, LRRC40, PPP3CB, SPEF2, TTLL11, LRRC56, SF3A1, BBS4, CCDC40, IFT140, CCDC42, TTLL7, ATAT1, KIF2A, DNAJB6, GNL3L, DNAAF3, KIF13B, SPAG6, CEP290, RSPH14, SEC61A1, CFAP77, ANK3, MORN5, TTLL5, DNM1, ADGB, BBS5, PIBF1, IFT57, CALM3, MORN2, AK7, CFAP58, CCDC146, OFD1, IFT81, RANBP2, SF3B2, HSPA1A, DPCD, CFAP91, CLXN, DNAI2, ACTR1A

Column: Table_1.docx-0-44_genes_common_with_all_the_four_spacies
Genes (35): RSPH1, RSPH3, ARF1, LRRC56, IFT52, TTC5, POC1A, DYNLRB2, DNM1, DRC3, ARL6, DYNC2LI1, BBS1, IFT46, LRRC40, LRRC23, DNAH1, B9D1, IFT88, TTLL1, TTC4, DYNLL1, CEP104, IFT122, IFT74, DNAI2, BBS5, BBS4, CEP135, IFT56, TMEM231, IFT80, IFT27, NPHP4, IFT81

Column: Table_1.docx-0-10_genes_common_with_the_three_but_not_in_E_octocarinatus
Genes (6): ATAT1, LRRC51, ARL2, IFT172, DNAAF3, BBS2

Column: Table_2.docx-0-Gene_fragments_containing_homologous_genes
Genes (94): CFAP58, LRRC40, TTC5, MUTYH, CFAP91, CFAP299, ULK1, CEP76, LRRC46, AHI1, CFAP36, CFAP251, IFT56, CFAP206, BBS1, CFAP20, CKAP5, CFAP45, DRC2, CEP290, TMEM231, LRRC51, CEP120, CFAP61, CEP44, IFT122, CEP43, ODAD3, IFT88, IFT20, IFT140, CCDC146, TTC4, BBS9, LRRC56, CEP135, CCDC13, WIPI1, IFT46, TTC1, CFAP263, CFAP77, TTC16, YJU2, DRC12, LRRC43, LRRC9, CC2D2A, ATG5, CCDC63, CEP19, CEP131, CFAP52, BBOF1, IFT38, CFAP46, IFT172, CFAP70, CCDC22, ATG7, BBS2, CCDC25, CEP162, THBS1, TMEM216, CCDC39, IFT80, BBS7, CFAP221, ATG3, MKS1, BBS4, IFT81, CEP41, IFT27, CFAP74, IFT57, LRRC34, CCDC42, CCDC93, BBS5, SGSM3, FAP, CCDC40, CFAP300, LRRC61, LRRC3, LRRC23, DRC3, CFAP69, NPHP4, TTC27, IFT74, AGFG1
